Paper: PMC8511318
Source: Rummagene, which extracts columns of genes from supplementary tables. Genes are given as human symbols even where the study used another organism, and not in the table's order.

Column: fgene-12-710049.nxml--Symbol
Caption: in blood revealed 41 genes that we define as “41-gene signature” (Figure 2A and **Table 1**)  The 41-gene signature identified in this study for early HCCABHD5ABI2AGPAT2BPTFCARHSP1CCNA2CENPKCFPCREB1CYTH3DHRS11DNAJB14EIF4EFAM133BFDX1FIGNL1GAKGNPTABGSK3BH2AFXKLF3LIN7CMDM2P2RY13POLRMTPPM1KPRPF3PRPF38BRBM5SLC39A9STAG2TGFBR1THOC2TMEM30ATPP2TRA2AUSP11VRK1YLPM1ZMAT3ZXDC
Genes (41): ABHD5, ABI2, AGPAT2, BPTF, CARHSP1, CCNA2, CDC50A, CENPK, CFP, CREB1, CYTH3, DHRS11, DNAJB14, EIF4E, FAM133B, FDX1, FIGNL1, GAK, GNPTAB, GSK3B, H2AX, KLF3, LIN7C, MDM2, P2RY13, POLRMT, PPM1K, PRPF3, PRPF38B, RBM5, SLC39A9, STAG2, TGFBR1, THOC2, TPP2, TRA2A, USP11, VRK1, YLPM1, ZMAT3, ZXDC
